Paper: PMC11782603 (part 1 of 3)
Source: Rummagene, which extracts columns of genes from supplementary tables. Genes are given as human symbols even where the study used another organism, and not in the table's order.

Column: 41467_2025_56303_MOESM4_ESM.xlsx-phSEC_peptides-gene
Genes (2176): THOP1, UBL7, SSH1, SCAF11, GGA3, PUM1, BET1L, CHMP7, SUDS3, PPFIA3, FRMD6, SETD2, LRWD1, PSIP1, JUP, DCAF5, WIPI2, FLAD1, RPP30, TMEM94, TNIK, NOLC1, STK38, SH2D4A, PGRMC1, TOMM70, NEDD4L, ZNF608, TBC1D9B, LARP4B, UBA6, PRKX, DACH1, TP53BP2, DBN1, SIPA1, MMP16, PACSIN3, SH2D3A, MAPT, ZC3H13, MAPRE3, ERCC6L, MAP3K7, HIRIP3, TRMT1, LRRC47, DUS2, POGZ, KATNIP, PDAP1, GART, ZFYVE26, MOCOS, G3BP2, RPS17, SLC26A2, TCOF1, FNBP1L, STK10, TIMELESS, SBF1, BAIAP2L1, SNRNP27, MCOLN1, FKBP3, ESYT2, DDB2, MAVS, L3MBTL3, RAVER1, LEO1, RRN3, GDA, BCL9, ARFIP1, PIK3C2A, RABGEF1, SLC30A1, MICAL3, CTNND1, PSMD1, CALD1, PYGO2, RCOR1, TPPP, CBL, STAT1, RAD23B, EIF3J, GNL1, TNRC18, TMF1, DHX8, CDK12, ERMP1, RPS3A, FGD6, DGCR8, PSEN2, HJURP, VAMP4, DTNBP1, BRIP1, WASHC2C, CPSF6, CLASP1, ZNF358, ZKSCAN1, MICAL1, LYSMD3, EVPL, MAPK8IP3, ATP11B, TERF2IP, LRRFIP1, PER1, DNAJC19, ADAT3, RFFL, SIPA1L2, TBC1D15, RPS6KA3, WBP4, RMC1, TACC1, GTF2I, CDC42EP1, RPTOR, RAD21, GRIPAP1, IFT54, HACL1, LSM14A, APC, PCF11, NELFE, ARID1A, ZNF503, RAB1A, TPMT, SYNRG, FAM133B, METTL14, CCDC25, GORASP2, C1orf198, UCKL1, PPP1CA, MSL2, GTF3A, BAG3, MEX3D, QARS1, SCFD1, ALDOA, ATXN2L, MSI1, CARS1, TMEM40, GPAT3, PTPRG, PHF12, EIF4G1, KIF5B, EIF6, POLR1G, ARFGEF3, BACC1, KLC2, SAAL1, WAC, SCLY, SAMD4B, FXR2, QRICH1, RPL34, KANK1, PSMG1, MAML1, FBXL20, ATG9A, CTU2, MED26, CIAPIN1, PTGR2, GAPDH, ITGA5, SLC39A14, AKT1S1, TMEM87A, EIF4B, ELP1, GOLGA5, MAGED2, GRIP1, ROCK2, USP19, BCAP31, RAD51AP1, GMPR2, CDS2, STUB1, MED13, GATAD2B, CEP170B, MCM6, PAXX, USP28, REPS1, SIRT6, TP53, IRF2BP1, EIF3F, LDHB, ABCF1, NCOR1, CERS2, ZNF768, ALAD, ZZEF1, PTPRA, GTF3C2, PARP4, SLC35F6, HSF1, VCPIP1, EEF1D, SRSF6, POLD3, ISCU, MDC1, CKAP4, DDX54, PLEC, CITED1, SAP130, MAP2K4, CAMSAP1, KANK2, UHRF1, FANCE, ACSS2, ARHGEF16, UBAC1, HSPA1B, VPS13B, PPHLN1, TOM1, CD44, ZFYVE19, ITGA7, MAST2, DLGAP5, ACTB, DDX20, MRE11, PNMA8A, NHLRC2, RBM33, USP32, ZYX, GPSM1, ARID3A, SCAMP3, PSMC4, F2RL1, RO60, ENO1, SRSF7, TMEM44, RPUSD2, THOC2, ANTXR1, EDC4, ZMYM2, TPD52L1, EME1, RALBP1, MED4, EPS8L2, DCAF10, ATR, DAB2IP, WDCP, BTF3, ZC3HC1, NCKIPSD, HELZ2, ATP2A2, CAMKK1, MED8, RIN1, ACLY, MPHOSPH8, VPS8, ARHGEF5, DBNL, PALM2AKAP2, SLC35G2, ZNF185, NCAPD3, RCAN1, MLF1, CARMIL1, EPN1, LTBR, LMNB2, ADAM9, HADHA, EIF3A, SF3B2, BRF2, DMXL2, PRKG1, SMARCA4, MON2, ETAA1, GAPVD1, DTNA, RRM2, WIPF2, EP400, ARHGAP17, KCTD12, BCL2L12, MYO6, MRTFB, BIN1, ABI2, STIM2, IQCE, YTHDC1, RBMX2, GTF2F1, AKAP11, PROSER2, SON, TEX2, SGPP1, AGTPBP1, MYH10, DYNC1LI1, DFFA, NEK9, HERC1, PBRM1, ARHGAP12, ENAH, GP1BB, ARID1B, RBCK1, PEX10, HSPA4, SAMHD1, EIF3B, HOMEZ, TACC3, PPP1R3D, ADAM17, PSMC1, R3HDM2, ADD3, BICD2, RHPN2, PCBP2, DNM1L, UBAP2L, ABCC1, INTS12, AFDN, ATF2, ZDHHC5, ATRX, CSRP1, CNOT2, DOCK6, BABAM1, AMFR, U2SURP, TBC1D4, LEMD2, UGDH, MCMBP, IRF6, MCM4, LRRFIP2, CLEC16A, PRPF40B, DPY19L1, PSMA3, AKTIP, HECTD1, SLC29A1, CPNE3, BCAS3, CLDN12, IRF2BPL, POLA2, ZNF692, REPS2, CAVIN1, CHD9, KDM5C, TAF3, CCDC86, ZNF703, APBB2, MASTL, ADAM22, HERC2, USP20, INTS1, PCDH1, RNF113A, EVL, SETX, PDHA1, RPL31, RPL18A, CD2BP2, VCP, MSH6, PRKCZ, PPP1R7, EHD1, SGPL1, NAV1, WTAP, EIF3C, HS1BP3, RPL14, RAB3IL1, STARD3NL, NPLOC4, TXLNG, ANP32A, USP4, HGH1, SLC23A2, ANKZF1, LIG3, RPS27, RNF8, TFCP2L1, BRD3, SPDL1, TRIM2, LLGL1, BRD8, FAM91A1, ZNF710, PRAG1, SLC16A1, UIMC1, SNTB1, SHROOM3, NPEPPS, PRKCA, CRK, PPA2, NAB2, PTDSS1, RALGAPA1, NBN, SSBP4, TP53BP1, DNAJA1, LARS1, WDR26, RANBP2, PWP1, MVD, EPPK1, MAP3K1, PRKD3, TTF2, GFPT1, CCAR2, PRPF38B, DPH2, ULK1, MAPRE2, SCRIB, DYNC1I2, CDKN1B, CDK16, SPTBN1, CREBBP, WDR44, LYAR, PLEKHG3, KBTBD11, CDC42BPA, COG3, SHROOM1, CCDC137, ARHGEF1, NKAP, PJA1, ILRUN, CRKL, LIMCH1, ARAP3, NOB1, MAP4K4, DNAAF2, GOLGB1, RPLP2, TFG, CFL1, TRAPPC12, ZNF629, SUPT6H, CUL3, CDC42BPG, RAN, ASPH, MRTFA, BCL2L2-PABPN1, MGA, PRKD2, PSEN1, UMPS, MLF2, PTGES3, CDT1, GOSR1, KRT8, TRIM33, ERBB2, HDAC2, RPL4, KAT5, KTN1, SMARCC1, PTPN13, MET, RHBDF2, FARP2, ESPL1, XPO1, RIC1, GMPS, ARHGEF6, USP10, KLHL22, ARFGEF2, LSM12, ZZZ3, WAPL, DCAF1, PRRC2B, N4BP1, BCL2L13, VGLL4, SETD1B, CAMSAP3, BCL9L, PAM16, LIMD1, PKN2, TCF25, TRIM56, RAB11FIP1, DCP1B, DPF2, PPP6R1, TBCB, PDLIM2, FAM169A, SRSF9, NAP1L1, DNMT1, RANBP9, PARN, BCOR, PI4K2A, RBBP8, PIK3R4, SRSF11, DST, PEX1, MTA1, PTTG1, UBR4, TANK, OSMR, CCP110, CHMP2B, SELENON, ATG13, TTK, PEA15, MYC, PANK2, DHCR7, UBAP1, ATXN7L3B, RAD18, FKBP15, PI4KA, ARL3, REEP4, DNPH1, RFC1, RTN1, CHD3, NDRG2, SEMA4B, CCNL2, PRPSAP1, HEATR5B, UNK, UBA1, SUFU, HAT1, LYST, GTF3C3, NFIC, PRKAB2, SLC4A7, TFAP4, RPS6KA5, NUP160, TMCO1, RBM7, HPRT1, BSG, U2AF2, BRMS1, PLA2G4A, NOP56, HSP90AB1, PRMT2IP, CSTF3, ITGA4, SND1, PLEKHG2, PSMA2, PPFIA1, IRF2BP2, SRCIN1, YTHDF2, PAICS, SF1, ZC3H8, EPB41L3, COPE, PNPO, DNM2, ZHX3, MAP3K6, ERC1, MFSD6, TKT, PSMA6, GPRASP2, EIF2B4, APIP, CEP170, MAPK12, SUMO2, DNAJC8, TAX1BP1, CIC, NUP88, NBEAL2, TYW1B, GCC1, ZNF217, POLR2A, ANKS1A, CARMIL2, SNTA1, PLEKHH3, PRPF38A, ZNF622, PHB2, MYO18A, DLGAP4, SF3A1, BCLAF1, CCNK, PEBP1, DAXX, FERMT2, BRD2, CUL4B, AHSG, WIPF3, LBR, CIT, WEE1, WARS1, FNBP4, MADD, BUB1, FAM117A, SLC4A1AP, AHNAK, CCDC97, HMGXB4, NAPRT, ANAPC2, RANBP10, PKMYT1, KLC4, GGA1, CDK1, CD276, TWF2, FIP1L1, BRAT1, EREG, YWHAQ, MEA1, RAB3GAP1, HIC2, NHSL3, TBC1D22B, LENG8, SHTN1, WDR77, ATN1, RPS6, KRTCAP2, RPS6KC1, MAP4K5, RING1, MEPCE, MAGI3, TONSL, NOM1, RPAIN, CFDP1, FAAP100, PPM1F, MTCL2, LARP7, TIAM1, WNK3, CHORDC1, N4BP2, KRT6C, PPAN, CDC5L, APEH, VDAC1, AFTPH, VPS26B, VRK3, CCAR1, SH2D5, NOPCHAP1, NUMA1, FAM114A2, AGAP1, TOR1AIP1, SIN3A, SCAF4, PTGFRN, AHDC1, RBM4, SERBP1, TTC33, HAPSTR1, MIS18A, RNASEH2A, WDR4, GON4L, GBF1, ARHGAP29, MTCL1, EPB41L2, SLC3A2, MARF1, PGRMC2, PPP1R18, COPB2, USP14, RBM26, STRIP1, DIDO1, SIX4, ELL, MED14, CBX3, EMSY, DDX39B, EPS15L1, AKAP17A, ARHGEF18, NEFM, GLCCI1, BLVRA, KCTD3, UBE2O, FOXP4, RPGR, SEC31A, FTSJ3, RBM17, PAK2, ZFC3H1, UNC45A, MMS19, CLTC, EPB41L1, ARHGEF35, CTDP1, SLC4A4, KNSTRN, PAK6, BCR, SSRP1, YBX1, PSMD2, DDX59, SEC61B, TBCK, RIF1, ATP5F1B, VIRMA, MAP2K7, SLC1A5, STRIP2, AKAP8L, OSTF1, EIF2AK4, OGA, PCDH7, FAM110C, ARK2N, TMEM192, USP15, TAF12, DCTN6, RAPH1, OCIAD1, ITPR3, MMACHC, STX10, SEC22B, DCAF6, EIF3D, EIF2B5, DTL, NLN, HNRNPUL2, PTK7, PARVA, USP1, MFF, C9orf40, EPHA1, NFATC2IP, IGF2BP2, BUB1B, DYNC1LI2, ZNF507, FOXK1, OGFR, C1orf35, PCYT1A, ASPSCR1, NUP62, ARGLU1, TBC1D10B, HSPB1, VAPB, GSDMD, LIN52, DHX9, ARL2BP, PRKCE, GSS, GLI3, STIM1, SNX1, PHLPP2, CDC23, EXOSC5, SEPTIN2, API5, PHACTR4, DAG1, MOCS2, AMPD2, OTUD5, FTH1, BCAR1, DIAPH1, UBXN1, NFKB1, RSL1D1, HTT, TLE3, PEX19, ANXA1, EZR, PDIA6, SEC63, FAF1, STIP1, PDXDC1, ILF3, HNRNPK, KMT2D, GPS1, SNX17, MTMR3, TNIP1, DNMBP, CCNT2, CHD1L, WASL, ARMCX3, SNX15, VPS13C, MT2A, CWC22, BCKDK, FLVCR1, RABEP2, ARID4A, PRPSAP2, TEX264, SASH1, PRKACA, PPME1, RUBCN, SLC38A1, ACBD3, HNRNPH1, GNAS, PATZ1, PLIN3, TMEM115, HSP90AA1, TMPO, NKIRAS2, WDR43, CTBP2, MAP3K4, ZCCHC8, TMX1, PIP4P1, G3BP1, BET1, PACC1, HDGFL2, DCAF8, RGPD8, NOP2, NFRKB, NOTCH2, GOLGA4, NUF2, UNC13B, INO80B, NUP50, TRIM47, TAGLN2, ITSN1, TLE1, DSTN, WDR11, ARHGEF11, HECTD4, DDI2, STXBP5, EIF4EBP2, ARL6IP4, GYS1, LEMD3, CCDC88A, SIN3B, GIT2, PPFIBP1, PFKFB2, VWA7, BRD9, OXR1, CEP135, SNW1, TJP2, RABGAP1L, UBN2, PCDH9, INTS3, STX12, USP7, JMJD1C, SZRD1, PARD3, SNX3, UCHL3, RERE, PPP4R2, TBC1D5, PIGW, RANBP3, PCBP1, SLMAP, CTTN, RNPS1, IQGAP3, PPM1H, C17orf75, TPX2, ARPC5L, GEMIN4, CHAMP1, SRPK2, CTR9, TBC1D2B, DDX55, TOB1, SLC7A2, MFAP1, NASP, TSC22D4, PPP1R13B, PARD6B, RELCH, AP1M2, EDC3, NCOA3, DSN1, PPP1R14B, AAK1, NUP98, KIF1B, RRP1B, KHSRP, RPP38, ANKRD26, GINS2, RACGAP1, TTC28, PAPOLG, TMEM184B, RNF31, ANAPC4, HSPBP1, HCFC1, TSC1, UFL1, DTD1, DDX23, ZBTB21, SMN2, JPH1, RPS6KB1, NUP214, PDPK1, PPP1CB, MAP7D1, SH3BP1, HNRNPA1, ACAP2, SLC19A1, ZNF521, ZNHIT6, C2CD5, CHLSN, TMEM51, BAG6, PRCC, MAP2K2, ATF7IP, SMARCD2, ARHGEF7, ATL1, PPP2R3A, SLC35B2, TNK1, WRNIP1, DDA1, YEATS2, CLUH, OGDHL, OBI1, TANC2, IRS4, PRIMPOL, FRMD8, KIF21A, GGCX, AMOT, TELO2, SSH2, BAD, TMEM201, SLU7, CNOT12, PUS1, RAPGEF1, SLC20A2, UBTF, ANLN, MAP1A, CDK2, ELOA, ABLIM1, MIER1, SNAP23, NMT1, FLNA, DENND1A, UBL4A, BLTP1, CHD4, CDK11A, ERRFI1, MTUS1, PHKA2, SGTA, SEC14L2, SLAIN2, FUBP1, ANAPC1, HAUS6, KIF15, LIG1, UBXN7, DCP1A, TLK2, HDAC1, CAMK1, EIF5, LUZP1, BIRC6, SYNE2, CCT4, CTPS1, SLF2, TSLIG2, NELFA, PML, TLK1, PA2G4, PDS5B, RAD9A, IER3, RAB3IP, ATG4B, MCM3, ELF2, KIAA0930, ROBO1, ZNF326, RCC1, PGLS, NUP155, NHERF1, HMG20A, HP1BP3, MAEA, UBXN2B, SNX4, IGF2R, EHD4, MED24, HLCS, LUC7L, KARS1, MYSM1, RETREG3, SATB2, DDX18, BBLN, DOCK4, EHBP1, TOP2A, UBE4B, GZF1, KIF1C, LAMTOR1, PEX14, TJP1, NME1-NME2, NSD3, DCUN1D5, POP1, CCNB2, HLA-A, LARP1B, RIPK2, ELAC2, EPS15, CTTNBP2, EBAG9, SMARCC2, TRMT112, IMPDH2, TMEM237, IL1RAP, NEK1, POLR3C, DOCK9, OTUB1, PDCD5, AP3B1, SH3BP2, SPR, CCDC6, SPICE1, NKTR, PCIF1, VAMP2, PRKAR2B, TCF20, ZNF609, NAA15, PALLD, CHEK1, TUSC1, DR1, PCM1, NSFL1C, TCEA1, FOXP1, RPLP0, BORA, PLEKHA5, PSMF1, UBR1, TMCC1, GEMIN2, ATG2B, BORCS5, NANS, C9orf78, PRRC2A, NSUN5, HEATR6, RELB, NAA10, ZNF316, NIPBL, CDYL, FANCI, HID1, FTO, SUCO, WASHC2A, CRACR2A, ELF4, HDAC4, SPINDOC, SEPTIN9, PRKAA1, ATP13A3, RNF139, ZRSR2, MCM2, EIF3K, FAM193A, SPG21, RPS6KA4, RMDN3, ACSL3, MRPS27, PNPLA6, PDLIM5, CCNE1, MORC2, RBM39, ARHGAP5, TP53I11, KLC1, EPHA2, MREG, PPP2CA, SLK, PTPN12, EEF2K, RBBP5, TCF3, PAK4, PAK1, DNAJC2, GPN1, CTTNBP2NL, MTMR2, DENND4B, SRRM1, S100A11, CLN3, ADNP, DOCK1, ANKIB1, GRK2, WNK1, CTNNB1, ARHGEF40, JPT1, CUX1, EIF4G2, DCAF15, ITGA3, PNP, SKP1, USP5, METTL16, GPALPP1, CAAP1, KRT37, CHD7, TPD52L2, DMTN, JUN, HDGF, IRS2, ASB3, PRKDC, MTA3, SLC12A7, ZMYND8, TRIP10, USP11, SLC39A7, ESPN, PTOV1, LARP1, TARS1, DIS3, STK38L, SRSF1, EXOC1, BCL7C, SPTAN1, IGF1R, EI24, GIGYF2, TALDO1, RPS3, PELP1, MAP4, PABIR2, SLCO4A1, ADGRL2, RANGAP1, PPP1R12A, SNTB2, DPH7, KIDINS220, FOXO3, EIF2AK2, OSBPL1A, OSBPL3, PPP6R3, ATP11C, TLE4, CEP76, ARHGEF12, RIOK2, MPZL1, RTN4, MYBBP1A, USP24, PAPOLA, TRERF1, BOD1L1, HUWE1, SMPD4, NCAPH, YRDC, SET, GPI, DOP1B, BRAF, ASF1B, PPIL4, PABIR1, PTPRE, PPP6R2, SURF6, NSRP1, RNF14, ANKRD11, ZC3H7B, PI4KB, SPAG5, FNDC3A, KGD4, DBR1, RAD50, CRYBG3, MDP1, TUBA1B, MCPH1, NEURL4, TRAFD1, MYO9B, WDTC1, GIT1, CAST, TCF12, MED1, CDR2, ECT2, FBXO6, HELB, C11orf58, PRRC2C, MARS1, CAMSAP2, ZC3H4, EZH2, LIN54, PPIP5K1, GOLGA3, MLLT1, CMTR1, CUL4A, CCDC9, STMN1, SPAG9, IWS1, DGKH, MIOS, RBM20, TFIP11, BRD4, EIF4ENIF1, PHF10, BTN2A1, MSN, BAP1, ZMYM4, HACD3, MAP2K3, ANK2, ZC3HAV1, DDX51, NOS1AP, BIVM-ERCC5, TTLL12, AKAP1, SFSWAP, DARS2, CSDE1, DCK, NOP9, IBTK, DLG1, TAB1, EEF2, DPYSL2, CDK13, CDC6, HEBP2, TSNAX, MAP1B, CHAF1B, SHMT2, ZNF644, NUFIP2, OTULIN, SSB, TGOLN2, RPS6KB2, RRBP1, PAGR1, WRAP53, GATAD2A, ALG3, H1-4, USP9X, PTMA, KDM2B, NF1, INPP5F, ADCY9, SHARPIN, TBC1D25, MPDZ, ZNF516, RBM12, SLIRP, MEF2D, FMNL2, CARHSP1, SACK1H, OSBPL5, INTS8, ZNF579, LNPK, SSH3, WDR7, FAM171A1, DDX24, PSMA5, ARAF, MLXIPL, EIF3G, S1PR2, PPP1R35, CDC42EP4, RBM8A, ZMYM3, CDC26, CSNK2B, MYO5A, PSME3, EPRS1, RSRC1, CLDN7, SH3KBP1, SEC62, CCDC85C, EIF2A, PRKAB1, LZTS2, AFF4, PLCB3, CCDC92, CEP55, IVNS1ABP, ANP32B, NUP210, STX7, NCAPG, TADA3, RPRD2, TXLNA, DUSP9, ADD2, PGM2, SQSTM1, PNN, TACC2, SLC45A4, PDZD8, KDM1B, CHCHD3, RPS2, LMNB1, STRN3, PKN1, SSR3, CCZ1B, JMY, SORBS3, NCOA7, EIF4G3, HMGA1, SATB1, MVB12A, PSMD11, KRT1, FAM110B, KMT2C, MARCKSL1, BYSL, WDR47, TRAPPC9, ARPP19, CXorf38, USP33, WDR17, HDAC7, YJU2, PASK, CLTCL1, TJAP1, MYCBP2, NCOA6, TBC1D22A, ASMTL, POLDIP2, CCT3, IQSEC1, DSP, OCLN, MIEF1, ROCK1, UBR5, MICALL1, ACTR8, SLC12A2, DENND5B, LSR, FLNC, SRA1, LASP1, UHRF2, CTNNA1, ATRIP, SLC4A2, RBM27, TAB2, TMEM131, POP5, NRF1, MDH1, LGALSL, BRAP, RBL2, GTF3C1, ZKSCAN4, DLG5, KLC3, FOXJ2, LMNA, PEX5L, BNIP2, RPL17, ZRANB2, PKM, NCOA2, ATIC, PTPN14, CLIP2, RIPOR1, NAA30, TPD52, ASXL2, SH3BP5L, ANKRD10, ITGA6, SRP72, VCL, COG7, DYNC1H1, SEPTIN7, ARFGEF1, RAP1GAP, CANX, ACACA, NUCLEOLIN, ESF1, ACTN4, SCAP, TAB3, TSC2, TREX1, RETREG2, C1QTNF9B, RALY, SLC12A4, TRIP11, CBX8, ANKRD17, RELL1, RALGPS2, HTRA2, VDAC2, IFNAR1, SMG8, DYRK1A, ABRAXAS2, SMC4, ZNF687, CDK11B, STT3B, DHX36, ELFN2, PRKD1, MON1A, BPTF, BAZ1A, AKT1, KIFAP3, ERCC6L2, NPDC1, POU2F1, DENR, IARS1, SDAD1, PLEKHF2, MTBP, NR3C1, POLA1, SP100, SRRM2, UBA5, LIMA1, FUNDC2, CLK3, CAP1, TRIP6, MAP2K1, ALS2, RAD54L2, FANCM, ZNF318, ATP2B1, MIA2, RFX7, CLASRP, ARHGEF2, SCAF8, NCBP1, ARFGAP1, EMD, CPSF3, AEBP2, USP47, GPATCH8, SBNO1, EML3, MID1, ZC3H18, RAF1, DOCK7, HSPH1, TPR, PGM2L1, ZNRF2, NUDC, DDX21, PRKCD, DKC1, RAPGEF6, EIF4EBP1, QSER1, RPA1, SLC66A2, SDE2, EEF1B2, CCDC186, MACF1, XPO6, FANCD2, SMARCA5, GTPBP1, TRUB1, TXNDC9, SRSF2, MTDH, MBOAT7, STK11IP, RABEP1, PGK1, SH3BP4, NAP1L4, KDM3B, ZNF639, SERINC1, PRKAR2A, FDX1, SNAPIN, KANSL1, OSBPL11, EML4, ATG16L1, DGCR2, SLC9A1, MFHAS1, TMEM230, PDCD4, ABCC4, DNAJC9, PARG, PIK3R2, DHX16, PFKP, RCHY1, COL19A1, PDE3B, PRKRA, CLIP1, IRF3, SUGT1, LATS1, TRIM24, DBF4, MAP3K21, PAFAH1B2, CLCC1, LYN, MAP3K2, WDR62, CDK9, MAP4K2, PHF3, YWHAZ, HSPA8, SMC5, RBMX, NIBAN2, TSSC4, THRAP3, HARS1, TGS1, NOC2L, PBDC1, ITPRID2, SYMPK, LRBA, MATR3, CAP2, GSK3B, TMX2, YTHDC2, TIMM8A, RPL12, SETD1A, SEMA4D, ZNF592, SLC7A6OS, SOS1, IGF2BP3, SACS, ARHGAP35, PSMB7, KRABD3, ACIN1, MRPL9, STAM, GSE1, TRIP12, VPS50, SLC16A7, DNAJC5, PRKAR1A, HNRNPUL1, PEAK1, CLSPN, STAT3, ZKSCAN8, RB1, RAD23A, GSR, BAIAP2, MTFR1L, PRKCI, C1orf226, SYVN1, FNDC3B, PPP1R14A, GAB1, ADD1, MORC3, TPBG, NRDC, TJP3, SLC20A1, UBE2J1, RPS6KA1, CDC37, ATG4C, PHF23, NCAPH2, RAMAC, ARVCF, SLC35H1, KNL1, AKAP12, ZNF638, VANGL1, PACS2, CTNNBL1, TRA2B, SMAP2, ARCN1, MAP2, HMGCS1, OSBP, SRCAP, ZNF562, FLNB, PCNP, MGRN1, EIF5B, CASC3, STARD10, MTOR, ING5, MELK, CCNL1, PRR14L, ATXN2, ZNF652, AUTS2, MTMR9, SIRT1, PHF8, HELLS, PRP4K, PTS, CDAN1, THUMPD1, STK11, NFKB2, CDR2L, TRIM25, VPS4A, TAOK1, EPB41, WRN, YBX3, PHRF1, EIF3H, PNISR, PGM3, NCOR2, DTX3L, HARS2, C2CD2, ARID4B, SUB1, CLNS1A, PIEZO1, KIAA1671, PGM1, CEP350, PGAM1, NUP153, NOP14, RSRC2, RBM5, CMIP, PKN3, SACK1G, CEP85, STRN4, PHF6, YAP1, XRCC6, BAG2, OPTN, NT5C, TRIO, TAF6, SCML2, ESRP1, RER1, YWHAE, CLASP2, SNX2, ACTL6A, FZD6, GDI2, SNX12, TWF1, SRF, ARL2, PLCG1, PTDSS2, TICRR, ANKHD1, SRRT, AP1AR, RAPGEF2, MYH9, NRBP1, ZBTB11, CHEK2, HNRNPU, APPL1, CCT8, PDE4A, TRIOBP, BOLA1, DHX29, FOXK2, BCKDHA, ARHGEF17, AGAP3, UNG, TFDP1, NELFB, SPRY4, WFS1, USP16, EGFR, RASAL2, CHD8, CBX4, KIF4A, PLCH1, ITGB4, SEC16A, DNAJB2, TMEM245, VPS13D, NCAPD2, FBRS, ZNF22, LRCH1, LRCH4, LAD1, TRA2A, ITGA2, PTK2, FAM117B, SRGAP2, STBD1, DDX46, SCARF2, FAM76B, TLN2, GTF2F2, MED12, TERF2, RBBP6, MTFR1, SACK1D, MTMR1, DPYSL3, MARCKS, TOE1, NUP93, ARHGAP1, RAI14, CDK18, PPM1G, PUM2, ECPAS, IREB2, PDS5A, DESI1, RNF20, SLC16A3, HTATSF1, CDK5RAP2, PFDN4, IGF2BP1, ARHGAP32, KPNA2, RBM10, TPI1, EFNB1, ZC3H15, LSM8, COG1, ASH2L, ANXA2, NDC1, GTSE1, COPA, SYAP1, SLC6A15, FRYL, TRRAP, CAMKK2, ELK1, ASAP3, ABL2, SLC26A6, EXOSC9, DCBLD2, BBX, ZFYVE16, BCL10, SORT1, CD2AP, NOP58, NUCKS1, CAD, RRAS2, SCYL2, MAD1L1, CHTF18, UBQLN4, RNF214, PSAT1, CENPF, HDLBP, SMARCA1, ZDHHC23, MIA3, MCRS1, RBM15, KHNYN, WDR59, HPS5, R3HDM1, SMARCD3, CLMB, PTBP1, GPRIN1, NUP188, PROSER1, DOK1, IRS1, DENND4C, SEC22A, FLII, ABI1, CNOT4, FCHO2, MOCS3, PHKB, KIF11, RTKN, PIAS1, PRR12, PDE5A, OTUD4, TMC8, BRMS1L, RXRA, PATL1, CXADR, MZT2B, NICN1, CYB5B, EIF4A3, NSMCE3, DMAP1, COASY, ZFAND2B, AP3D1, RB1CC1, TFPT, H1-10, HEXD, MAP7D3, ARHGAP18, IKBKB, POLR2M, TRIM72, RPS8, PPP2R5D, PFKL, SKIC2, NPM1, STK26, PPP1R10, RPL37, CDKN2AIP, CXXC1, PXN, CBARP, NF2, LCK, KIF13A, ADGRE5, CCDC167, SEC23IP, MAT2B, HNRNPD, DAB2, SKA3, ASAP1, MPP3, RANBP1, MARK2, ESYT1, ZNF574, APRT, PDE12, PIAS2, USP8, AKAP10, SLC29A2, RPRD1B, CACTIN, CCNYL1, FAM53C, MIDEAS, CDK7, CNOT3, PCNT, XPO4, DOCK5, VPS35, BRWD1, FNBP1, CHAF1A, FASN, DUT, CKB, ZSWIM8, FGD1, ITSN2, AKAP13, FHOD1, KIF1A, TRIM28

Column: 41467_2025_56303_MOESM5_ESM.xlsx-3_AssemblyStateCompare-gSEC-HCT
Genes (1440): PEBP1, GOT2, AIF1L, CTU1, SNX3, POLR3C, EXOC6, STAT2, LMNB1, PARP14, GOLGA2, GEMIN4, PUF60, PPM1A, UBE2L3, MED24, POGLUT2, SRXN1, VMA21, OSBP, MPST, WDR73, UGP2, SF3B1, ADSL, MRPS2, SEPHS1, HECTD1, NDUFS2, AK1, DUT, CNNM3, JPT2, BIRC6, NAB2, SMARCD2, FNBP1, TARDBP, INPPL1, BAG3, SPART, MYBBP1A, QTRT2, LAMB1, RAB3GAP2, RILPL1, CCS, GINS3, MTPN, UTP25, PRKD3, ATP5MK, WDR6, EIF2S3, SFXN1, RPL35A, FBXO2, MCM6, CLIP2, HNRNPUL1, WRAP53, AP1G1, NPM3, KCTD15, POLR2G, AHSA1, CHD4, ARPC3, HBB, KLHL11, CPSF3, SPTBN1, SLC3A2, HSPA14, ACO2, POMP, RALB, VAMP8, ZMYM3, CLTC, COPS4, IFI35, FUBP3, SRSF4, FAM114A2, PLIN3, DNAJC19, BCAT1, PANK2, APMAP, AP1B1, LARS1, PDHB, CRABP2, POLR3F, OS9, ATL3, MSTO1, SEPTIN6, NUCB2, AIP, CACNG6, EIF2B2, PALLD, ZBTB10, MICOS13, POLD3, TOR1AIP1, PTGR1, ARF1, SNRPC, DUSP3, GC, DCAKD, CPSF7, PISD, PDP1, ELP3, CRYZL1, RPS16, UQCR10, MRI1, COX15, UBA6, SKIC2, ATP6V1G1, PSMC3, FAF2, CUL2, MED17, SUPT5H, RBM26, NIPBL, KYAT3, CA2, LIG3, CLNS1A, KCNN3, PSMD9, SLC25A1, VCPIP1, PPP6R3, PPP2R5D, WDR77, WAPL, LSM12, TEX264, SFPQ, TFRC, HAX1, GPHN, MCTS1, NASP, COMMD10, CCDC12, CD2BP2, TJP1, SACM1L, MRE11, GPI, DAP3, AASS, KPNA4, EXOSC6, XRN1, COA4, FKBP5, EIF3C, GARS1, POFUT1, PSMA6, SUN2, MRPS18B, MINPP1, PPIF, EIF2AK2, EPB41, TARBP1, GCC1, NRBP1, RPRD1B, FLNB, FHL1, DICER1, TLCD1, MGAT2, CAPNS1, PYGB, CTSD, PSMC5, RPLP0, TIMM50, NMT1, ARIH2, AIFM1, UBE2T, PRKAA1, CSNK2A2, UFL1, HEXA, NUDCD1, GIT1, SUCLA2, THOC3, SART3, ACTR1B, RINT1, NR2F6, HSPA8, UCHL1, DLG1, CHTF18, NEMF, GOLT1B, HIRIP3, PAM16, SLC1A3, MRPS18C, ALYREF, TMX4, RABAC1, CCZ1B, FASTKD4, PSMG1, HSPBP1, PANK4, PSAP, SRP72, RPA2, ZNG1B, HGS, MYH10, RABEPK, AP2A2, PAFAH1B3, TRIM72, PDHA1, NQO1, ACAD9, HACL1, VKORC1, GALM, PYM1, G3BP2, CBS, HSPA6, DTNBP1, COPZ1, DYNLL2, PARG, PSMB7, TACC1, RCN2, WASF2, COG4, HEATR5A, LRRC40, XPO1, NPEPPS, TARS2, DIAPH1, DNAJA1, ALDH4A1, ZNF318, MPDU1, TIMM8B, NUBPL, HSPA4, TTC19, PHKG2, PNP, CHMP1A, RAB11FIP1, LONP1, HNRNPLL, PRXL2A, HMOX2, MSH6, THYN1, IKBKB, PRPF19, BLMH, CYC1, ADIRF, PPA1, DCUN1D5, CUL3, AAR2, STRN, PPP2CB, PDCD5, SELENOF, SCARB2, NDUFAF6, SNX1, COX4I1, MORC2, PLAA, CCDC97, SLC25A24, YARS1, BCKDHA, MAGED1, GON7, CREBBP, CHMP3, FIBP, POP1, RPRD2, UPF1, PHGDH, PBDC1, POLR2H, TMEM41B, COMTD1, HAUS6, KPNA6, KATNA1, TBCA, TMEM161A, SRSF1, GFM1, VRK1, ANKFY1, C17orf75, SPTLC1, PRDX5, HSPH1, USP14, PRKAR2A, APPL2, GTF2A1, DNAJB6, NDRG1, METTL1, SUDS3, SEC62, POLE4, ITGB1, BLOC1S4, MAT2B, COLGALT1, ELMO3, XRN2, PPM1F, SNRNP40, GPT2, ANLN, SEPTIN8, CDKN2C, CSNK2A1, OGFR, PARVB, DNM2, PSMD3, BET1L, COPS6, TRMT112, ARHGAP5, ALDH1A2, ANAPC5, INTS14, ARL6IP1, RAC1, NEDD8, MAIP1, MCCC1, ACAT2, CDKAL1, SNX5, TSNAX, GTF3C5, GLMN, CANX, EIF6, CZIB, CSNK2B, GALK1, RAB11A, SNX9, AMFR, LAMP2, HMGB3, SMG7, HDAC1, SAAL1, CAD, CAPRIN1, NUBP2, TRMT61A, GSTK1, RUFY3, AP2M1, ATP1B3, PIH1D1, COQ9, ACOT1, HEXB, GNPAT, ACTL6A, MT-ATP8, BUD31, RAC2, NUCB1, ECPAS, CEP85L, PRTFDC1, HIP1R, LTA4H, HSPA1L, CD99, EIF4G1, SRP68, PFDN5, CDH1, GSPT2, FH, HK1, POLR3D, IPO11, PDS5A, PCID2, QKI, BCR, RTKN, PPP1R12A, ATXN10, BAG5, BDH1, EPRS1, ARF4, TFG, DOCK11, TLE3, STAT3, HMBS, RANGAP1, ESD, HTATSF1, NSUN2, RPA3, MED29, SHC1, SMARCD3, HSPA5, ABCD3, EIF3B, ARCN1, LEO1, WDR48, MAN2A1, DCBLD2, MLF2, ACP2, PRPS2, ETFDH, AGTRAP, USO1, TSR2, GLOD4, WRNIP1, SMARCE1, ASF1B, CCDC6, A1BG, PEA15, TCF25, C5orf22, MCM2, RNF7, IFT27, TUBB, PTTG1IP, PPP2R2C, PARVA, SH3GLB2, RAD21, VIM, LAMTOR1, ARFIP1, IMPDH2, ARPIN, RPS27L, RANBP10, CA8, RAP2C, FAM162A, ARHGAP29, NUDT5, SGK1, LAP3, RRAGA, LYRM2, LSM6, HDAC8, TMED5, SSRP1, TIMM13, TIMM23, CLASP1, KIAA1755, RRM2, PDLIM7, ACAA2, CLIC4, PES1, FARP2, HADHA, SRSF11, HDAC2, TSR1, RFX1, GCLC, EIF1AX, STAG2, PGRMC1, PRSS1, VPS41, TRMT10C, LMAN2, DHODH, TLE4, ORC3, PSMC1, BAIAP2, PICALM, APEH, GAA, SKIC3, TIMM44, NAPA, ELP5, ZNF143, PRPSAP2, FOCAD, STOML2, TRIM65, NAXE, CHMP6, PITPNB, TTF2, CCT4, SUPT16H, GOLM1, PFAS, HDAC3, METTL2A, GSTP1, DDX19A, PTRH2, GTF2B, PDXDC1, TPM3, HAUS3, MTA2, PSMB2, PPP1CC, CDC37, TTC27, AVL9, PA2G4, NHEJ1, PUDP, ARF6, SPRYD4, PDPR, AHSG, LDHA, ACIN1, PPP3CB, CCDC47, DDAH1, NQO2, FEN1, EED, CPVL, ADH5, FASN, FOXK1, NDUFS4, KIF1A, ZC3H15, DOCK5, MAP2K4, EHD1, DLGAP5, IMPDH1, ALB, MARCKS, NLN, RPAP3, HDLBP, DDT, RUVBL2, WDR11, PLS3, KRAS, RAB43, HMGB1, UBAP2L, TMT1A, POLR2C, RAB7A, ZNF207, MCCC2, UNG, ELMO2, SNX6, BCCIP, LPCAT1, MYL12B, GCFC2, PTDSS1, NONO, RLIG1, USP11, EIF3J, BLOC1S3, RETSAT, RPS6KC1, DIABLO, MTREX, LRRFIP1, MCM4, MYG1, RTN4, PSMD11, SCAMP3, SF3A2, AGFG1, MRPS26, CHORDC1, SLC31A1, WDR37, EML4, RAB2A, PDLIM5, IRS4, EPS8L2, HUWE1, RELA, WDFY1, LAMTOR4, ALDH16A1, DYNLL1, ERAL1, ATP5MC1, CRYBB1, PREPL, ATP1A1, ALG9, CALM1, CCAR2, COA1, MRPS23, SARS1, ECD, ENY2, SELENBP1, HNRNPAB, ELP6, ANKS1A, TAB1, PIN4, DDX3X, ACADVL, LAMTOR3, DCTN6, ACAP2, ASPSCR1, SNRPD3, TPM4, PUM1, CDC42BPB, PODXL, ERCC2, UBAP2, TRAPPC2L, SEC23IP, CAB39, ATP6V0A1, CUL1, AHCYL1, PSMC4, EXOC3, OAT, EPHX1, KPNA2, XIAP, HYOU1, CLMN, OSBPL6, CDKN2A, IQGAP1, ATXN7L3B, PSMD2, PRRC1, COPS5, EIF2S2, NFKB1, APOB, SRSF7, GOLIM4, BAG6, SMARCC1, HSPA1B, RBBP4, CFL2, ASAP2, ARPC5, PPP3R1, ANKRD52, PBK, CTTN, CMPK1, ARPC1B, DDX23, DIS3, OTUD4, TPD52L2, AASDHPPT, GET4, PPP2R2A, ATXN2, GCLM, DLST, RAB25, MICALL1, VPS25, POLRMT, AP3M1, IDI1, NDUFA5, POLA1, PSMD4, POR, CDC16, MCFD2, QDPR, NTMT1, CHURC1, GLA, HADHB, EMC2, CKMT1A, XPO7, FECH, PXN, TCERG1, GLRX5, TTC9C, HIBCH, SNRPA, NANS, AUP1, DNM3, UBA2, TSC22D1, EEA1, AP2B1, IGF1R, PSME4, VPS26A, ADSS2, SC5D, CCT3, SSR1, LACTB2, IGBP1, BANF1, RICTOR, MRPS12, OGT, SORBS3, MYCBP2, FERMT1, AP3S1, CNOT7, PSMC2, UBE2A, SCAMP1, COX7C, RTN3, PARP1, PAK2, FUS, PIR, PSMD10, NELFE, MAPK3, DPYSL5, NUP85, ARK2N, TCEAL4, MAGI3, MARS1, TPD52L1, SEPTIN2, DCTN1, SMARCB1, KTN1, MED15, RPS18, CTNND1, EIPR1, DDX39A, HOOK1, SLC2A1, GCAT, MMP25, DNAL1, PTRHD1, TRAPPC5, COMMD9, PYCR3, SUPT4H1, SREK1, PLRG1, GPN3, GDI2, PPP2CA, CAST, DCP1B, PPAT, LLGL2, CTNNA1, PPP1CB, DCAF1, ARFGAP3, EIF2S1, UFC1, MAP4K2, DYNLRB1, DPP7, INTS8, COX7A2, AMPD2, DNAJC8, FLNC, MIOS, TMEM97, PRKCI, HEBP2, SMIM20, AK3, ZDHHC20, COMMD5, PHAX, PSMD1, RPLP1, RAB3GAP1, NAA10, PDIA4, DBN1, KIF23, BUB1B, TRABD, DNPH1, KXD1, PRDX2, HNRNPU, SH3GLB1, ULK2, DERA, CHEK2, PSMG2, ARFIP2, ACOT7, COXFA4, SCCPDH, AP2A1, CAP1, UBE2K, PAPOLA, RPLP2, EIF4G2, CTBP2, PITHD1, SPINDOC, SYPL1, AP1M1, NAA35, RBM5, EIF3D, UBA1, UBE2N, GOLPH3, TAGLN2, HSD17B10, EMC6, TPD52, COASY, ADK, RNF20, PIK3R1, AP3D1, ATP5F1C, TCAF1, ROMO1, RIMOC1, CTBP1, RDH11, NT5C, BZW2, RPS3, COA3, ENO1, KIF3A, COPB1, AP1S2, EML2, EXOSC7, CHD8, UBE2O, NDC80, LSM5, HLTF, NDUFB10, FSD1, AHCYL2, G3BP1, ATP2A2, SEC61G, ELOB, RCOR1, RAPH1, LRBA, DHX16, RHOC, CCDC93, ELAC2, GTF2I, VAT1, IGF2BP1, OSGEPL1, CDK4, ACSL3, AAMDC, ITIH3, VPS13C, UBXN4, ERP29, UBFD1, PSEN1, BCL2L2-PABPN1, PEX3, PCNP, RBM17, TMPO, POLE3, ARPC4, VPS35L, TLN1, SSR3, IDH3A, DENR, TTC1, MTR, CYFIP1, HNRNPM, UCK2, RBBP7, SEC24A, COPS2, DCP1A, PARK7, DARS1, NACA, EXOSC2, RAB6C, MAP1B, ZPR1, ACSL4, HNRNPD, SLK, AKR1B1, PSMB5, RPP14, GLRX3, ODR4, RAB32, MAP3K7, AMBP, PRDX6, CTNNB1, SND1, NDUFAF4, SEL1L, DIAPH2, PGD, RPS5, RAD23B, EEF1G, CACUL1, MED23, LSS, QRICH1, JMJD6, TCOF1, WDR5, PAICS, CTSB, APAF1, SUPT6H, GLO1, TONSL, ACTN4, DHRS11, PPP4C, ECHS1, NUTF2, HK2, ALDH9A1, MED16, DCTN3, FTSJ3, RACGAP1, HACD3, KLC2, PROCR, SSR4, NELFA, OGA, GPS1, DYNLT1, MCMBP, PSMC6, GPD2, AP3B1, POLR2A, HLA-B, PGM1, CAMK2D, PELO, PLPP2, P3H1, UMPS, ELP1, NOP58, SYAP1, CBR1, HTT, MAP4, CPT2, NUDT21, CKB, SNW1, CFAP100, TBL1XR1, UBE2C, EIF4H, EGLN1, USP8, SNRPB, EIF2B4, EEFSEC, SF3A1, TMX1, HSPA12A, FAH, GRN, RFC2, PRPF6, NDUFA6, SERBP1, NAGLU, PWP1, CLUH, PSIP1, MTARC1, HADH, RARS2, REL, NIPSNAP1, TRAF6, GRWD1, NUP153, STUB1, CASP8, EIF2A, TOMM20, NCK1, TMA7, KPNB1, COPS7B, MORC3, RAN, NUP155, KCTD12, PSPH, THEM6, PREP, MAP7, DDI2, NCSTN, ARAF, TRAF2, HSDL1, TTLL12, WDR82, TNIK, GSK3A, UCHL5, RBM12, HARS1, PGM2L1, SEH1L, TSPAN3, NIPSNAP2, RTCB, COMMD3, U2AF1, NACC1, KDELR2, NPC1, AMOT, PLOD2, PPP2R1A, VPS52, HMGN1, CRNKL1, TRIM38, RO60, SNX18, GSTM2, HELB, FLOT2, C1orf52, SRI, CAP2, UNC45A, NSMCE3, ADRM1, TMUB1, ASL, ESRP1, ERGIC1, DDX56, SMARCA5, RPL28, PRCP, PHF6, LRWD1, NELFCD, CALU, APIP, KLC3, P4HA1, BTF3, EDC3, NUP54, TIMCC, FHL2, HAUS4, DKC1, FBXO6, GAN, SELENON, PACSIN2, PEPD, CLEC16A, IDH2, ADI1, RPAP2, S100A10, VBP1, ITPA, PDIA6, NUP93, ME1, VDAC1, RAB5A, DYNC2I1, KRT10, ACADSB, APEX1, ACAA1, GYS1, ACTN1, FLYWCH2, GSPT1, MAPRE2, HDAC6, STRN3, CIAPIN1, PDE6D, MAD1L1, DNAJA3, KIF2A, QSOX2, LYRM7, SOS1, RNASET2, HLA-A, PITRM1, ACSL6, EPN1, TNPO1, TRNAU1AP, PFDN4, SMG8, SYNGR1, RPS14, RABEP1, YTHDF3, UBE2E1, REPS1, MVP, HDGFL2, ASH2L, ABCF3, PSMG3, FZD6, PRIM1, WDHD1, GYG1, PRRC2C, EDF1, PRIM2, GTF2A2, ENSA, MAP2K1, UCHL3, ORC5, SLC1A5, OLA1, SMAP1, LZIC, RANBP1, CHMP4A, LMNB2, IFT81, NUP62, CUL4B, TMT1B, LAGE3, NUMA1, RBM39, PXMP4, LMF2, USP10, R3HDM1, CRTAP, PCYT1A, MOB4, SNRPF, RTRAF, GET3, NUMB, REXO2, PSMD6, MRPS15, HPRT1, RIOX2, FNTA, PSMD8, TOMM40, CPSF6, USP7, NFS1, ACOT13, MICOS10, TAF6L, NSDHL, INTS2, SLC39A14, PQBP1, ITGA5, MRPL38, KPNA3, MIPEP, GSR, ARF5, SRP54, SF3B2, PFKM, DCTN2, TPT1, GORAB, AP3M2, OPA3, AKAP1, TRIM25, MRPL16, IPO8, GABPA, ARHGAP17, SNRNP70, PPIL1, SH3GL1, TXN2, ARID2, NUP210, MTARC2, HSPA4L, TRAP1, ACTR1A, STK4, ATIC, POLA2, DSTN, MRPL19, SHMT2, RBX1, COMMD4, AFP, PZP, YTHDC2, SMC2, ACTR10, SYNE1, POFUT2, GINS4, CKS1B, RAD18, CXorf38, UBE2I, ACTR3, COPA, MAGT1, SUB1, SEC61A1, MAD2L1, TRIP13, TOMM7, EPPK1, GGCT, ETF1, ERGIC3, IPO7, UBE2Q1, MPLKIP, RCC1, DNASE2, PEX5, UAP1, DCTPP1, XPNPEP1, EIF4B, EIF3L, ALCAM, ECE1, TMEM33, ELMOD2, EFTUD2, DDX1, APRT, PSPC1, IGF2R, TUBAL3, ITPK1, SUMO2, NR2F1, PSMD7, SGTA, GGA3, IARS1, USP5, YTHDF2, VCP, EIF5, MT-CO2, PTCD2, ANKRD35, PALM2AKAP2, RAB18, DTYMK, ESYT2, PLOD1, MAN2C1, EIF4E2, ZMYM6, ALAS1, DNM1L, VPS29, RTTN, POGLUT3, NOLC1, NAF1, KIF4A, ABCE1, RAB6A, ZNF503, PSMD5, TBPL1, HERC4, SNRPD1, TMEM123, ARL2, ABCF2, GSK3B, TBC1D15, HIP1, SRRM1, RAB21, ARFGAP1, SCRN3, PDCD6IP, SLC27A2, UBE2D2, GSTM3, BID, CACYBP, PGRMC2, SYNGR2, EBP, RPL22L1, GIGYF2, NARS1, DNMT1, GDPD1, RIF1, SASS6, IFT25, TERF2, INTS3, GLDC, RALGAPA1, TRAPPC11, SCP2, VPS28, ST14, RCC2, UXT, NCBP1, CPSF1, UBXN7, ALG5, DENND10, UFM1, RPL26, MAGED2, DOHH, PSMA3, CNOT9, PI4KA, MAP1LC3B2, GPN1, GSTO1, PSMD12
